Gene lists read by software from the paper's tables and supplementary files (Rummagene). Names were converted to human gene symbols, whatever the organism studied; row order is not kept.

Genes (13): NR1H3, MCM2, ORC1, NLK, CDKN2A, CACYBP, GAPDH, CCND1, CHEK1, SNAI2, CCNG1, RPA1, PRIM1
Column: OncolRes-31-28418.nxml--Primer_name
Caption: with GAPDH being the endogenous control. Relative gene levels were determined by 2−ΔΔCt approach. **Suppl. Table S2**  Primers utilized for qPCRCACYBPMCM2ORC1CCNG1PRIM1RPA1SNAI2CDKN2ACHEK1NLKNR1H3CCND1GAPDH

Genes (7): GAPDH, PRIM1, CACYBP, MCM2, CCND1, NR1H3, CCNG1
Column: OncolRes-31-28418.pdf-7-Primary_antibody

Paper: PMC10229312
